Paper: PMC4114403
Source: Rummagene, which extracts columns of genes from supplementary tables. Genes are given as human symbols even where the study used another organism, and not in the table's order.

Column: v1.xml-Table_1-Unnamed_6
Genes (10): LLGL2, STXBP5L, DLG3, LLGL1, DLG4, STXBP5, DLG5, DLG1, DLG2, SCRIB
